Source: Rummagene, which extracts columns of genes from supplementary tables. Genes are given as human symbols even where the study used another organism, and not in the table's order.

Genes (9): E2F1 TET3 PCNA DNMT3B MKI67 DNMT3A TET1 TET2 TDG
Column: 41467_2024_54223_MOESM6_ESM.xlsx-Fig3i-Gene

Genes (8): PCNA TET3 DNMT3A TET1 MKI67 TET2 DNMT3B E2F1
Column: 41467_2024_54223_MOESM6_ESM.xlsx-Fig3j-FigS7-Gene

Genes (7): BAP1 TP53 GNAQ SF3B1 CYSLTR2 PLCB4 GNA11
Column: 41467_2024_54223_MOESM6_ESM.xlsx-Fig4a-b-Gene

Genes (11): RB1 TP53 BAP1 SF3B1 GNAQ GNA11 PTEN IDH2 DNMT3A NF1 PLCB4
Column: 41467_2024_54223_MOESM6_ESM.xlsx-Fig4e-Gene

Paper: PMC11564873
